Paper: PMC4482623 (part 40 of 41)
Source: Rummagene, which extracts columns of genes from supplementary tables. Genes are given as human symbols even where the study used another organism, and not in the table's order.

Column: pone.0130743.s007.xls-Top_15-Unnamed_15
Genes (2391): A2M AARS1 AARSD1 ABCF1 ABHD14A ABL1 ABRAXAS1 ACACA ACD ACIN1 ACLY ACTA1 ACTA2 ACTB ACTBL2 ACTG1 ACTL6A ACTN1 ACTN2 ACTN4 ACTR10 ACTR1A ACTR1B ACTR2 ACTR3 ACTR5 ACTR8 ACVR1 ACVR1B ADAR ADNP ADRB2 ADRM1 ADSS2 AFDN AFF1 AFF4 AGFG1 AGO1 AGO2 AGO3 AGO4 AHCY AHCYL1 AHR AICDA AIFM1 AIMP1 AIMP2 AKT1 AKT2 ALAD ALB ALDH7A1 ALDOA ALYREF AMFR AMOT AMPH ANAPC1 ANAPC10 ANAPC11 ANAPC13 ANAPC16 ANAPC2 ANAPC4 ANAPC5 ANAPC7 ANKRD28 ANP32A ANP32B ANXA1 ANXA2 ANXA7 AP1B1 AP2A1 AP2A2 AP2B1 AP2M1 AP3M1 APBB1 APC APC2 APEH APEX1 APLP1 APOA1 APOE APP APPL1 AQR AR ARAF ARCN1 ARF1 ARF6 ARHGDIA ARHGEF2 ARID1A ARID1B ARID2 ARID4A ARID4B ARNT ARPC1A ARPC1B ARPC2 ARPC3 ARPC4 ARPC5 ARPC5L ARRB1 ARRB2 ASAP1 ASF1A ASF1B ASH2L ASNS ASS1 ATF2 ATF3 ATF4 ATF7IP ATG3 ATG7 ATIC ATM ATN1 ATP13A2 ATP4A ATP5F1A ATP5F1B ATP5F1C ATP6V1A ATP6V1B2 ATP6V1C1 ATP6V1E1 ATP6V1F ATR ATRIP ATXN1 ATXN3 ATXN7 AUP1 AURKA AURKB AXIN1 BABAM1 BABAM2 BAD BAG1 BAG2 BAG3 BAG4 BAG6 BANF1 BARD1 BATF BATF3 BAX BAZ1A BAZ1B BCAP31 BCAR1 BCAS2 BCCIP BCL10 BCL11A BCL11B BCL2 BCL2L1 BCL3 BCL6 BCL7B BCL7C BCLAF1 BCOR BCR BECN1 BHLHE40 BID BIRC2 BIRC3 BIRC5 BIRC7 BLM BLOC1S2 BMAL1 BMI1 BMPR1A BMPR1B BMPR2 BOP1 BRAF BRCA1 BRCA2 BRCC3 BRD4 BRD7 BRMS1 BRMS1L BTBD1 BTK BTRC BUB1 BUB1B BUB3 BYSL C1QBP CACNA1A CAD CALCOCO2 CALM1 CALR CALU CAMK1 CAMK2A CAND1 CANX CAP1 CAPN1 CAPN2 CAPNS1 CAPZA1 CAPZB CARD11 CARM1 CARS1 CASK CASP1 CASP10 CASP2 CASP3 CASP7 CASP8 CASP9 CAV1 CAVIN3 CBL CBLB CBX1 CBX2 CBX3 CBX4 CBX5 CBX6 CBX8 CCAR2 CCDC6 CCDC85B CCNA1 CCNA2 CCNB1 CCNC CCND1 CCNE1 CCNH CCNT1 CCP110 CCT2 CCT3 CCT4 CCT5 CCT6A CCT6B CCT7 CCT8 CD2AP CD4 CD44 CD81 CD82 CD9 CDC16 CDC20 CDC23 CDC25A CDC25C CDC26 CDC27 CDC34 CDC37 CDC42 CDC45 CDC5L CDC6 CDC7 CDC73 CDH1 CDH2 CDK1 CDK12 CDK19 CDK2 CDK3 CDK4 CDK5 CDK6 CDK7 CDK8 CDK9 CDKN1A CDKN1B CDKN1C CDKN2A CDT1 CDV3 CDYL CEBPA CEBPB CEBPG CENPA CENPI CENPM CENPN CENPO CENPP CENPU CFL1 CFLAR CFTR CHAF1A CHD1L CHD3 CHD4 CHD7 CHD8 CHEK1 CHEK2 CHERP CHFR CHMP4A CHORDC1 CHRAC1 CHTF18 CHTOP CHUK CIRBP CKB CKS1B CLINT1 CLK3 CLN3 CLNS1A CLOCK CLTC CNBP CNDP2 CNTN2 COG1 COG2 COG4 COG5 COG7 COG8 COIL COMMD1 COMMD10 COMMD8 COP1 COPA COPB1 COPB2 COPE COPG1 COPS2 COPS3 COPS4 COPS5 COPS6 COPS7A COPS7B COPS8 COPS9 COPZ1 CORO1C CPNE1 CPSF1 CPSF2 CPSF3 CPSF6 CPSF7 CREB1 CREBBP CRK CRKL CRMP1 CRNKL1 CRYAA CRYAB CSDE1 CSE1L CSF1R CSK CSNK1A1 CSNK1D CSNK1E CSNK2A1 CSNK2A2 CSNK2B CSTF2 CTBP1 CTBP2 CTCF CTDP1 CTNNA1 CTNNB1 CTNNBL1 CTNND1 CTPS1 CTR9 CTTN CTTNBP2 CTTNBP2NL CUL1 CUL2 CUL3 CUL4A CUL4B CUL5 CUL7 CWC15 CXXC1 CYLD DAB2 DAG1 DARS1 DAXX DAZAP1 DAZAP2 DBF4 DBNL DCAF1 DCAF11 DCAF7 DCAF8 DCK DCPS DCTN1 DCTN2 DCTN3 DCTN4 DCUN1D1 DCUN1D5 DDA1 DDB1 DDB2 DDIT3 DDX1 DDX17 DDX18 DDX20 DDX21 DDX23 DDX24 DDX39B DDX3X DDX42 DDX5 DDX56 DDX6 DEK DERL1 DERL2 DHX15 DHX30 DHX38 DHX9 DIABLO DIMT1 DIO2 DIS3 DIS3L DISC1 DKC1 DLG1 DLG3 DLG4 DMAP1 DNAJA1 DNAJA2 DNAJA3 DNAJB1 DNAJB11 DNAJC10 DNM1 DNM1L DNM2 DNMT1 DNMT3A DNMT3B DOCK7 DOCK8 DOK1 DPF2 DPP9 DR1 DSN1 DSP DSTN DTL DVL1 DVL2 DYNC1H1 DYNC1I2 DYNC1LI1 DYNC1LI2 DYNLL1 DYRK1A DYRK1B DYRK2 E2F1 E2F4 E2F6 EBNA1BP2 ECHS1 ECPAS ECSIT ECT2 EDC3 EDC4 EED EEF1A1 EEF1A2 EEF1AKMT3 EEF1B2 EEF1D EEF1E1 EEF1G EEF2 EEF2K EFTUD2 EGFR EGLN1 EHD1 EHMT1 EHMT2 EIF1B EIF2A EIF2AK2 EIF2B2 EIF2B3 EIF2S1 EIF2S3 EIF3A EIF3B EIF3C EIF3CL EIF3D EIF3E EIF3F EIF3G EIF3H EIF3I EIF3J EIF3K EIF3L EIF3M EIF4A1 EIF4A2 EIF4A3 EIF4B EIF4E EIF4G1 EIF4G2 EIF4H EIF5 EIF5A EIF6 ELAVL1 ELK1 ELL ELL2 ELOB ELOC ELP1 EMD ENO1 ENO2 EP300 EP400 EPAS1 EPB41L1 EPN1 EPOR EPRS1 EPS15 ERBB2 ERBB3 ERBB4 ERBIN ERCC2 ERCC3 ERCC6 ERCC8 ERH ERLIN2 ERVW-1 ESR1 ESR2 ETS1 ETS2 EWSR1 EXO1 EXOC1 EXOC6 EXOSC1 EXOSC10 EXOSC2 EXOSC3 EXOSC4 EXOSC5 EXOSC6 EXOSC7 EXOSC8 EXOSC9 EZH2 EZR FADD FAF1 FAF2 FAM86B2 FANCA FANCB FANCC FANCD2 FANCE FANCF FANCG FANCL FANCM FARSB FAS FASLG FASN FAU FBL FBRS FBXO11 FBXO17 FBXO22 FBXO25 FBXO3 FBXO5 FBXO6 FBXW11 FBXW4 FBXW7 FBXW8 FEM1B FEN1 FERMT2 FEZ1 FGFR1OP2 FH FHL2 FIS1 FKBP3 FKBP5 FKBP8 FKBP9 FLII FLNA FLNB FLNC FLOT1 FN1 FOS FOSL1 FOXM1 FOXO1 FOXO3 FTO FTSJ3 FUBP1 FUS FXR2 FYN FZR1 G3BP1 G3BP2 G6PD GAB2 GABARAP GABARAPL1 GABARAPL2 GADD45A GANAB GAPDH GART GATA1 GATAD2A GATAD2B GCDH GCN1 GDA GEMIN2 GEMIN4 GEMIN5 GEMIN6 GFAP GFPT1 GGA1 GGA2 GGA3 GIGYF2 GINS2 GINS3 GIT1 GLP1R GMPS GNAI1 GNAI2 GNAI3 GNB1 GNB2 GNL3 GNPDA1 GNS GORASP2 GPN1 GPR37 GPS1 GPS2 GRB2 GRIP1 GRK2 GRK5 GRWD1 GSK3B GSPT1 GSPT2 GSR GSS GTF2A1 GTF2B GTF2E1 GTF2E2 GTF2F1 GTF2F2 GTF2H1 GTF2H2 GTF2H3 GTF2H4 GTF2I GTF3C1 GTF3C2 GTF3C3 GTF3C4 GTF3C5 GTPBP4 H1-1 H1-10 H1-2 H2AC13 H2AC14 H2AC15 H2AC16 H2AC17 H2AC20 H2AC7 H2AX H2AZ1 H2AZ2 H2BC21 H3-3A H3-4 H3C1 H3C14 H3C6 H4C1 H4C14 H4C16 H4C3 H4C6 HADHA HAP1 HARS1 HAT1 HAUS1 HAUS4 HAUS6 HCFC1 HCK HDAC1 HDAC11 HDAC2 HDAC3 HDAC4 HDAC5 HDAC6 HDAC7 HDAC8 HDAC9 HDGF HDLBP HECW2 HES1 HEXIM1 HGS HIC1 HIF1A HIPK2 HIRIP3 HK1 HMGA1 HMGB1 HMGB2 HNF4A HNRNPA0 HNRNPA1 HNRNPA2B1 HNRNPA3 HNRNPAB HNRNPC HNRNPCL1 HNRNPD HNRNPDL HNRNPF HNRNPH1 HNRNPH2 HNRNPH3 HNRNPK HNRNPL HNRNPM HNRNPR HNRNPU HNRNPUL1 HNRNPUL2 HP1BP3 HRAS HSF1 HSP90AA1 HSP90AB1 HSP90B1 HSPA1A HSPA1B HSPA1L HSPA2 HSPA4 HSPA5 HSPA6 HSPA8 HSPA9 HSPB1 HSPBP1 HSPD1 HSPE1 HSPH1 HTATSF1 HTRA2 HTT HUS1 HUWE1 IARS1 ICAM1 IDH1 IFIT2 IFIT3 IFIT5 IFT54 IGBP1 IGF1R IGF2BP1 IGF2BP2 IGF2BP3 IGSF8 IK IKBKB IKBKE IKBKG IKZF1 IKZF2 IKZF3 IKZF4 IL6ST IL7R ILF2 ILF3 ILK IMMT ING1 ING2 ING3 INO80 INO80B INO80C INO80D INO80E INPP5D INPPL1 INSIG1 INSIG2 INSR INTS1 INTS10 INTS11 INTS12 INTS2 INTS3 INTS4 INTS5 INTS6 INTS7 INTS8 INTS9 IPO11 IPO5 IQCB1 IQGAP1 IRAK1 IRAK2 IRAK4 IRF3 IRF5 IRF7 IRS1 IRS2 IRS4 ISG15 ISOC1 ITCH ITGA4 ITGB1 ITK ITPR1 ITPR3 ITSN1 ITSN2 JAK1 JAK2 JMJD6 JUN JUNB JUP KARS1 KAT2A KAT2B KAT5 KAT6A KAT7 KAT8 KBTBD7 KCMF1 KDM1A KDM5A KDM5B KDM6A KEAP1 KHDRBS1 KHDRBS2 KHSRP KIF23 KIF5B KIFBP KIT KLC1 KLC2 KLC4 KLF1 KLF4 KLF5 KLHL13 KLHL15 KLHL18 KLHL22 KLHL9 KMT2A KMT2C KMT5A KNL1 KPNA1 KPNA2 KPNA4 KPNB1 KRT1 KRT10 KRT13 KRT14 KRT15 KRT16 KRT17 KRT18 KRT19 KRT2 KRT24 KRT3 KRT5 KRT75 KRT76 KRT8 KRT9 KRTAP4-12 KYNU LAGE3 LAMTOR3 LARP1 LARP7 LARS1 LAS1L LAT LATS1 LATS2 LBR LCK LCP2 LDHA LDHB LEO1 LGALS1 LGALS3BP LIG3 LIN37 LIN54 LIN9 LMAN1 LMNA LMNB1 LNX1 LONP1 LPP LRCH3 LRIF1 LRPPRC LRR1 LRRC14 LRRK2 LRSAM1 LSM2 LSM3 LSM4 LSM6 LSM7 LUC7L2 LUC7L3 LYAR LYN MACROH2A1 MAD2L1 MAF MAFG MAFK MAGEA11 MAGEB2 MAGED1 MAGED2 MAGOH MALT1 MAP1LC3A MAP1LC3B MAP2 MAP2K1 MAP2K3 MAP2K4 MAP2K7 MAP3K1 MAP3K11 MAP3K14 MAP3K5 MAP3K7 MAPK1 MAPK10 MAPK13 MAPK14 MAPK3 MAPK6 MAPK7 MAPK8 MAPK8IP2 MAPK9 MAPKAP1 MAPRE1 MAPT MARK2 MARK3 MAST1 MAT2B MATR3 MAVS MBD2 MBD3 MBD3L1 MBD3L2 MBD4 MBNL1 MCL1 MCM10 MCM2 MCM3 MCM4 MCM5 MCM6 MCM7 MCRS1 MCTS1 MDC1 MDFI MDM2 MDM4 ME1 MECOM MECP2 MED1 MED10 MED11 MED12 MED13 MED13L MED14 MED15 MED16 MED17 MED18 MED19 MED20 MED21 MED22 MED23 MED24 MED25 MED26 MED27 MED28 MED29 MED30 MED4 MED6 MED7 MED8 MED9 MEF2A MEF2D MEN1 MEPCE METTL1 MGMT MIS12 MKI67 MKRN3 MLH1 MLLT1 MLLT3 MME MMS19 MMS22L MNAT1 MOB1A MOB1B MOB4 MORF4L1 MORF4L2 MOV10 MPG MRE11 MRPL1 MRPL10 MRPL11 MRPL12 MRPL13 MRPL14 MRPL15 MRPL16 MRPL19 MRPL2 MRPL21 MRPL23 MRPL24 MRPL28 MRPL3 MRPL32 MRPL37 MRPL38 MRPL39 MRPL4 MRPL40 MRPL41 MRPL42 MRPL43 MRPL44 MRPL45 MRPL49 MRPL50 MRPL51 MRPL52 MRPL53 MRPL55 MRPL58 MRPL9 MRPS18B MRPS22 MRPS23 MRPS25 MRPS26 MRPS27 MRPS28 MRPS34 MRPS35 MRPS7 MRPS9 MSH2 MSH3 MSH6 MSN MST1R MTA1 MTA2 MTA3 MTHFD1 MTOR MTREX MVD MYB MYBBP1A MYC MYD88 MYH10 MYH9 MYL6 MYO1E MYOD1 MZT1 NAA38 NAE1 NAGK NAP1L1 NAP1L4 NAPA NARS1 NAT10 NBN NBR1 NCAPD2 NCAPG NCBP1 NCK1 NCOA1 NCOA2 NCOA3 NCOA6 NCOR1 NCOR2 NCSTN NDC80 NDEL1 NDRG1 NDUFA7 NDUFS1 NDUFS2 NDUFS3 NDUFS7 NDUFS8 NDUFV1 NDUFV2 NEDD4 NEDD4L NEDD8 NEDD9 NELFB NENF NFE2L2 NFIA NFKB1 NFKB2 NFKBIA NFRKB NFX1 NFYA NFYB NFYC NHERF1 NHERF2 NIBAN2 NIF3L1 NIFK NIPSNAP2 NLK NMT1 NOD2 NOLC1 NONO NOP16 NOP2 NOP56 NOP58 NOS2 NOS3 NOTCH1 NPEPPS NPLOC4 NPM1 NR0B2 NR1H3 NR1H4 NR1I2 NR2C1 NR3C1 NR4A1 NRF1 NRIP1 NSD2 NSF NSFL1C NSL1 NSMCE2 NSUN2 NUB1 NUBP2 NUCLEOLIN NUDT1 NUDT21 NUF2 NUMA1 NUP107 NUP133 NUP153 NUP188 NUP214 NUP62 NUP88 NUP98 NXF1 OGFOD1 OGT OPTN ORC1 ORC2 ORC3 ORC4 ORC5 ORC6 OS9 OSBP OSGEP OTUB1 OXSR1 P3H1 P4HB PA2G4 PAAF1 PABPC1 PABPC4 PABPN1 PACRG PACSIN2 PACSIN3 PAF1 PAFAH1B1 PAFAH1B2 PAK1 PAK2 PAN2 PANK4 PAPSS1 PARD3 PARD6A PARD6B PARK7 PARP1 PAWR PAXIP1 PBK PBRM1 PCBD1 PCBP1 PCBP2 PCGF1 PCGF2 PCGF3 PCGF5 PCGF6 PCK1 PCNA PDCD10 PDCD6 PDCD6IP PDE12 PDGFRB PDIA3 PDIA4 PDIA6 PDLIM5 PDS5A PDS5B PELP1 PEPD PEX14 PEX19 PEX5 PFAS PFDN1 PFDN2 PFDN4 PFDN5 PFDN6 PFKP PGAM5 PGD PGK1 PGM2 PGR PHB1 PHB2 PHC1 PHC2 PHC3 PHF10 PHF5A PHF8 PHGDH PHKG2 PIAS1 PIAS2 PIAS3 PIAS4 PIK3C3 PIK3CA PIK3R1 PIK3R2 PIN1 PINK1 PKM PLAGL1 PLCG1 PLCG2 PLEC PLIN3 PLK1 PLOD1 PLOD2 PLPBP PLRG1 PLSCR1 PML PMS1 PMS2 PNN PNO1 POLA1 POLD1 POLD3 POLH POLR1A POLR1C POLR2A POLR2B POLR2C POLR2D POLR2E POLR2F POLR2G POLR2H POLR2I POLR2J POLR2K POLR2L POLR3A POLR3B POLR3C POLR3D POLR3H POMP POP1 POT1 POU2F1 POU5F1 PPARG PPARGC1A PPFIA1 PPIA PPIB PPID PPIE PPIH PPM1G PPME1 PPP1CA PPP1CB PPP1CC PPP1R12A PPP1R2 PPP2CA PPP2CB PPP2R1A PPP2R1B PPP2R2A PPP2R2B PPP2R2C PPP2R2D PPP2R5D PPP4C PPP5C PPP6C PPP6R1 PPP6R2 PPP6R3 PPT2 PRAME PRDX1 PRDX2 PRDX6 PRKAA1 PRKAA2 PRKAB2 PRKACA PRKACB PRKAG1 PRKAR1A PRKAR2A PRKCA PRKCB PRKCD PRKCI PRKCQ PRKCZ PRKDC PRKN PRMT1 PRMT3 PRMT5 PRMT6 PRP4K PRPF19 PRPF3 PRPF31 PRPF4 PRPF40A PRPF6 PRPF8 PSEN1 PSEN2 PSIP1 PSMA1 PSMA2 PSMA3 PSMA4 PSMA5 PSMA6 PSMA7 PSMA8 PSMB1 PSMB10 PSMB2 PSMB3 PSMB4 PSMB5 PSMB6 PSMB7 PSMB8 PSMB9 PSMC1 PSMC2 PSMC3 PSMC4 PSMC5 PSMC6 PSMD1 PSMD10 PSMD11 PSMD12 PSMD13 PSMD14 PSMD2 PSMD3 PSMD4 PSMD5 PSMD6 PSMD7 PSMD8 PSME1 PSME2 PSME3 PSME4 PSMG1 PSMG3 PTBP1 PTCD3 PTEN PTGES3 PTGS2 PTK2 PTK2B PTMA PTPA PTPN11 PTPN12 PTPN14 PTPN6 PTTG1 PUF60 PWP1 PXN PYM1 QKI QPCT RAB11A RAB1A RAB5A RAB7A RAC1 RACK1 RAD1 RAD18 RAD21 RAD23A RAD23B RAD50 RAD51 RAD9A RAE1 RAF1 RALY RAN RANBP1 RANBP2 RANBP3 RANBP9 RANGAP1 RAP1GDS1 RARA RARS1 RASA1 RASSF1 RB1 RB1CC1 RBBP4 RBBP5 RBBP7 RBCK1 RBFOX2 RBL1 RBL2 RBM10 RBM14 RBM17 RBM25 RBM28 RBM3 RBM39 RBM4 RBM8A RBMS1 RBMX RBX1 RCBTB1 RCC1 RCHY1 RCOR1 RECQL5 REL RELA RELB RERE REST RFC1 RFC2 RFC3 RFC4 RFC5 RHOA RHOT2 RICTOR RING1 RIOK2 RIPK1 RIPK2 RNF11 RNF111 RNF2 RNF20 RNF31 RNF32 RNF4 RNF40 RNF7 RNF8 RNMT RNPS1 RO60 RPA1 RPA2 RPA3 RPAP1 RPAP2 RPAP3 RPL10 RPL10A RPL10L RPL11 RPL12 RPL13 RPL13A RPL14 RPL15 RPL17 RPL18 RPL18A RPL19 RPL21 RPL22 RPL23 RPL23A RPL24 RPL26 RPL26L1 RPL27 RPL27A RPL28 RPL29 RPL3 RPL30 RPL31 RPL32 RPL35 RPL36 RPL37A RPL38 RPL4 RPL5 RPL6 RPL7 RPL7A RPL8 RPL9 RPLP0 RPLP1 RPLP2 RPN1 RPN2 RPP38 RPRD1B RPS10 RPS11 RPS12 RPS13 RPS14 RPS15 RPS15A RPS16 RPS17 RPS18 RPS19 RPS2 RPS20 RPS21 RPS23 RPS24 RPS25 RPS26 RPS27 RPS27A RPS27L RPS28 RPS29 RPS3 RPS3A RPS4X RPS5 RPS6 RPS6KA1 RPS6KA3 RPS6KA5 RPS6KB1 RPS7 RPS8 RPS9 RPSA RPTOR RRAGA RRBP1 RREB1 RRP12 RRP1B RRP7A RRS1 RSL1D1 RTF1 RUNX1 RUNX1T1 RUNX2 RUNX3 RUVBL1 RUVBL2 RXRA RYBP RYK S100A8 S100A9 SAE1 SAFB SAFB2 SAMHD1 SAP130 SAP18 SAP30 SARNP SARS2 SART1 SART3 SATB1 SAV1 SBDS SCO2 SCP2 SCPEP1 SDHA SDHB SEC22B SEC23A SEC23B SEC24A SEC24C SEL1L SELENOS SENP1 SENP3 SERBP1 SERPINH1 SET SETD1A SETDB1 SF1 SF3A1 SF3A2 SF3A3 SF3B1 SF3B2 SF3B3 SF3B4 SF3B5 SF3B6 SFN SFPQ SGK1 SGTA SH2B2 SH3BP2 SH3GL1 SH3GL2 SH3GL3 SH3GLB1 SH3KBP1 SHC1 SHMT1 SHMT2 SIAH1 SIAH2 SIKE1 SIN3A SIN3B SIRT1 SIRT2 SIRT3 SIRT5 SIRT7 SKI SKIL SKP1 SKP2 SLC25A3 SLC25A5 SLC25A6 SLC3A2 SLMAP SLX1B SLX4 SMAD1 SMAD2 SMAD3 SMAD4 SMAD5 SMAD6 SMAD7 SMAD9 SMARCA1 SMARCA2 SMARCA4 SMARCA5 SMARCAD1 SMARCB1 SMARCC1 SMARCC2 SMARCD1 SMARCD2 SMARCE1 SMC1A SMC2 SMC3 SMC4 SMG1 SMN1 SMN2 SMS SMU1 SMURF1 SMURF2 SNAI1 SNAP23 SNCA SND1 SNF8 SNIP1 SNRNP200 SNRNP40 SNRNP70 SNRPA SNRPA1 SNRPB SNRPB2 SNRPC SNRPD1 SNRPD2 SNRPD3 SNRPE SNRPF SNRPG SNU13 SNW1 SNX1 SNX2 SNX6 SOCS1 SOCS3 SON SORD SOS1 SOX2 SP1 SP100 SP3 SPC24 SPC25 SPRY2 SPTAN1 SPTBN1 SQSTM1 SRC SRCAP SREBF1 SREBF2 SREK1 SRF SRP14 SRP68 SRP9 SRPK1 SRPK2 SRPK3 SRPRB SRRM1 SRRM2 SRRT SRSF1 SRSF10 SRSF11 SRSF2 SRSF3 SRSF4 SRSF5 SRSF6 SRSF7 SRSF9 SRXN1 SS18 SSB SSBP1 SSR1 SSR4 SSRP1 ST13 STAG1 STAG2 STAM STAM2 STAT1 STAT3 STAT5A STAT5B STAT6 STAU1 STIP1 STK24 STK25 STK26 STK3 STK4 STN1 STOM STOML2 STRAP STRIP1 STRIP2 STRN STRN3 STRN4 STUB1 STX1A STX4 STX5 STX7 SUB1 SUGP1 SUGT1 SULT1A1 SUMO1 SUMO2 SUMO3 SUMO4 SUPT16H SUPT3H SUPT5H SURF2 SUV39H1 SUZ12 SVIL SWAP70 SYK SYNCRIP SYVN1 TAB1 TAB2 TAB3 TADA2A TADA3 TAF1 TAF10 TAF12 TAF13 TAF15 TAF1A TAF1B TAF1L TAF2 TAF3 TAF4 TAF5 TAF5L TAF6 TAF7 TAF8 TAF9 TAF9B TAL1 TALDO1 TANK TARDBP TARS1 TAT TATDN1 TAX1BP1 TBCB TBCD TBK1 TBL1XR1 TBP TBPL1 TCEA1 TCERG1 TCF12 TCF3 TCF4 TCF7L2 TCP1 TDG TEC TELO2 TERF1 TERF2 TERF2IP TERT TFAM TFAP2A TFAP4 TFDP1 TFDP2 TFG TFPT TGFB1 TGFBR1 TGFBR2 TGM2 THG1L THOC1 THOC2 THOC3 THOC5 THOC6 THOC7 THOP1 THRA THRAP3 THRB TIAL1 TICAM1 TIMM13 TIMM44 TIMM50 TINF2 TIRAP TJP1 TJP2 TK1 TLE1 TLN1 TLR4 TMED10 TMED9 TMPO TNF TNFAIP3 TNFRSF10A TNFRSF10B TNFRSF1A TNFRSF1B TNIP2 TNK2 TNRC6B TOLLIP TOM1L1 TOMM40 TONSL TOP1 TOP2A TOP2B TOP3A TOPBP1 TOPORS TOR1AIP2 TP53 TP53BP1 TP53RK TP63 TP73 TPBG TPD52L2 TPI1 TPM1 TPM3 TPM4 TPR TPRKB TRA2A TRA2B TRADD TRAF1 TRAF2 TRAF3 TRAF3IP2 TRAF3IP3 TRAF4 TRAF5 TRAF6 TRAIP TRAP1 TRAPPC10 TRAPPC12 TRAPPC2 TRAPPC2L TRAPPC3L TRAPPC4 TRAPPC6B TRAPPC8 TRIM21 TRIM23 TRIM24 TRIM25 TRIM27 TRIM28 TRIM32 TRIM33 TRIM39 TRIM5 TRIM54 TRIM55 TRIM63 TRIM8 TRIP13 TRIP4 TRMT1 TRMT112 TRNT1 TRPC3 TRPC4 TRPC4AP TRRAP TSC1 TSC2 TSC22D1 TSG101 TSLIG3B TSR1 TTC1 TTC9C TTI1 TTI2 TTLL12 TTN TUBA1A TUBA1B TUBA1C TUBA4A TUBA4B TUBB TUBB1 TUBB2A TUBB2B TUBB3 TUBB4B TUBB6 TUBG1 TUBGCP2 TUBGCP3 TUFM TUT4 TWF2 TXN TXNDC5 TXNL1 TYMS U2AF1 U2AF2 U2SURP UBA1 UBA2 UBA52 UBA6 UBASH3B UBB UBC UBD UBE2B UBE2C UBE2D1 UBE2D2 UBE2D3 UBE2D4 UBE2E1 UBE2E2 UBE2E3 UBE2H UBE2I UBE2J1 UBE2K UBE2L3 UBE2M UBE2N UBE2S UBE2V1 UBE2V2 UBE3A UBE4B UBFD1 UBL4A UBL7 UBQLN1 UBQLN2 UBQLN4 UBR4 UBR5 UBTF UBXN1 UBXN6 UBXN7 UCHL1 UCHL3 UCHL5 UFC1 UFD1 UFM1 UGP2 UHRF1 UHRF2 UIMC1 ULK1 UNK UPF1 UPF2 UPF3B UQCRB URI1 USF1 USO1 USP11 USP14 USP15 USP2 USP20 USP21 USP22 USP25 USP28 USP3 USP34 USP37 USP39 USP4 USP5 USP7 USP8 USP9X UTP14A VAMP2 VAMP8 VAPB VARS1 VASN VAV1 VAV2 VBP1 VCAM1 VCL VCP VCPIP1 VDAC1 VDAC2 VDAC3 VDR VHL VIM VPS11 VPS16 VPS18 VPS26A VPS29 VPS35 VPS36 VPS37C VPS4B VRK1 VTN WAPL WARS1 WAS WASHC4 WBP4 WDR12 WDR18 WDR26 WDR4 WDR48 WDR5 WDR77 WDR82 WFDC5 WIPF1 WNK1 WRN XAB2 XIAP XPNPEP1 XPO1 XPO5 XPO7 XRCC1 XRCC5 XRCC6 XRN1 XRN2 YAF2 YAP1 YBX1 YBX3 YEATS2 YTHDF2 YWHAB YWHAE YWHAG YWHAH YWHAQ YWHAZ YY1 ZAP70 ZBTB16 ZBTB7A ZC3H13 ZC3H18 ZCCHC8 ZEB2 ZFR ZFYVE19 ZHX1 ZMYM2 ZNF217 ZNF24 ZNF326 ZNRD2 ZPR1 ZRANB1 ZRANB2 ZW10 ZWINT ZYX
